Source: Rummagene, which extracts columns of genes from supplementary tables. Genes are given as human symbols even where the study used another organism, and not in the table's order.

Genes (12): CCL2 CCL20 CXCL1 CXCL10 CXCL11 CXCL8 IL10 IL13 IL17A IL22 IL4 IL6
Column: ijms-23-04570.nxml--Gene
Caption: Green (Kapa Biosystems, Wilmington, NC, USA) and 100 nΜ of gene-specific primers, shown in **Table 1**  Gene-specific primer sequences used in our studyGapdHCOL1COL3FD-ACCL2CCL20CXCL1CXCL8CXCL10CXCL11IL-1αIL-1βIL-4IL-6IL-10IL-13IL-17IL-22TNF-α

Paper: PMC9102072
